Paper: PMC12238252
Source: Rummagene, which extracts columns of genes from supplementary tables. Genes are given as human symbols even where the study used another organism, and not in the table's order.

Column: 43856_2025_984_MOESM4_ESM.xlsx-16-feature_names
Genes (46): CAP1, CPA5, LTF, ANXA2, RNASE3, CDH1, TF, HSP90AB1, TTR, VNN1, CEACAM6, NAALADL1, CPB1, DPP4, ACE, A2M, ACY1, MPO, LCT, CTSS, ASAH2, CELA3B, ITLN1, CDHR2, FABP1, PRSS2, CEACAM1, MGAM, SELENBP1, XPNPEP2, CHIT1, ENO1, FGG, CA1, ACTG1, C4A, SOD2, CEACAM5, TALDO1, CUZD1, GAPDH, ALPI, CPA1, H2BC13, C3, MME
